Paper: PMC12165098
Source: Rummagene, which extracts columns of genes from supplementary tables. Genes are given as human symbols even where the study used another organism, and not in the table's order.

Column: ADVS-12-2417355-s001.pdf-40-m6A
Genes (11): ACLY, AKT1, ALKBH5, CREB1, FASN, FTO, G6PC1, SCD, YTHDF1, YTHDF2, YTHDF3
